Paper: PMC11370482 (part 1 of 10)
Gene lists read by software from the paper's tables and supplementary files (Rummagene). Names were converted to human gene symbols, whatever the organism studied; row order is not kept.

Column: media-1.xlsx-3EA_imputed-T_Gene; media-1.xlsx-3EA_imputed-label
Genes (2400): A2M, AAGAB, AAMP, AARS1, AARSD1, AASDHPPT, AATF, ABCE1, ABCF1, ABCF2, ABCF3, ABHD14B, ABI1, ABI2, ABRACL, ACAA2, ACAD9, ACADM, ACADSB, ACADVL, ACAT1, ACAT2, ACBD3, ACBD6, ACIN1, ACLY, ACO1, ACO2, ACOT7, ACP1, ACTB, ACTC1, ACTG1, ACTL6A, ACTN1, ACTN4, ACTR1A, ACTR2, ACTR3, ACYP1, ADAR, ADD1, ADH5, ADI1, ADISSP, ADK, ADPRS, ADRM1, ADSL, ADSS2, AFDN, AGFG1, AGK, AGPS, AHCY, AHCYL1, AHNAK, AHSA1, AHSG, AIFM1, AIMP1, AIMP2, AIP, AK1, AK2, AK6, AKAP12, AKAP8, AKAP8L, AKR1A1, AKR1B1, AKR7A2, AKT1S1, ALCAM, ALDH16A1, ALDH18A1, ALDH1B1, ALDH2, ALDH7A1, ALDOA, ALDOC, AMOT, ANAPC7, ANK2, ANKRD17, ANO5, ANP32A, ANP32B, ANP32E, ANXA1, ANXA11, ANXA2, ANXA5, ANXA6, ANXA7, AP1B1, AP1G1, AP2A1, AP2A2, AP2B1, AP2M1, AP2S1, AP3B1, AP3S1, APEH, APEX1, API5, APIP, APMAP, APOB, APOOL, APRT, ARCN1, ARF1, ARF4, ARF5, ARF6, ARFGAP1, ARFGAP2, ARFIP1, ARFIP2, ARHGAP1, ARHGAP17, ARHGDIA, ARID1A, ARID3A, ARL1, ARL2, ARL3, ARL6IP1, ARL6IP5, ARL8B, ARMC6, ARPC1A, ARPC1B, ARPC2, ARPC3, ARPC4, ARPC5L, ARPIN, ARRB2, ASB6, ASF1A, ASNS, ASPSCR1, ASRGL1, ATAD1, ATAD3A, ATAD3B, ATG3, ATIC, ATL2, ATP1A1, ATP1B3, ATP5F1A, ATP5F1B, ATP5F1C, ATP5F1E, ATP5MF, ATP5MK, ATP5PB, ATP5PD, ATP5PO, ATP6AP2, ATP6V0D1, ATP6V1A, ATP6V1B2, ATP6V1C1, ATP6V1D, ATP6V1E1, ATP6V1G1, ATPAF1, ATXN10, ATXN2, ATXN2L, BABAM2, BACC1, BAG2, BAG3, BAG4, BAG5, BAG6, BAK1, BANF1, BAX, BCAP31, BCAS2, BCAT1, BCCIP, BCL2L13, BCL7A, BCL9, BCLAF1, BICD2, BID, BKGD, BLMH, BLVRA, BLVRB, BPNT1, BRAP, BRCC3, BRD2, BRD4, BRIX1, BROX, BSDC1, BSG, BTF3, BTF3L4, BUB3, BUD13, BYSL, BZW1, BZW2, C1QBP, C1orf122, C1orf35, C1orf52, C8orf33, C9orf78, CA2, CA8, CAB39, CAB39L, CACNG6, CACYBP, CAD, CADM1, CALD1, CALM1, CALR, CALU, CAMK1, CAND1, CANX, CAP1, CAPN2, CAPNS1, CAPRIN1, CAPZA1, CAPZA2, CAPZB, CARHSP1, CARM1, CARS1, CASC3, CASP3, CASP6, CASP7, CAST, CAT, CBFB, CBLL1, CBR1, CBX1, CBX3, CBX5, CC2D1A, CCAR1, CCAR2, CCDC124, CCDC22, CCDC47, CCDC50, CCDC6, CCDC85C, CCDC86, CCDC93, CCS, CCT2, CCT3, CCT4, CCT5, CCT6A, CCT7, CCT8, CD276, CD2AP, CD2BP2, CD47, CD81, CDC123, CDC34, CDC37, CDC42, CDC42EP4, CDC5L, CDC73, CDH2, CDK1, CDK11B, CDK2, CDK2AP1, CDK4, CDK5, CDK5RAP3, CDKN2A, CDO1, CDV3, CELF1, CELF2, CENPV, CEP170, CEP43, CEP55, CERS2, CFAP298, CFDP1, CFL1, CGGBP1, CHAC2, CHAF1B, CHAMP1, CHCHD3, CHD1L, CHD4, CHERP, CHMP4A, CHMP4B, CHMP7, CHORDC1, CHP1, CHRAC1, CIAO2B, CIAPIN1, CIP2A, CIRBP, CISD1, CISD2, CKAP4, CKAP5, CKB, CKMT1A, CKS1B, CKS2, CLEC4G, CLIC1, CLIC4, CLINT1, CLIP1, CLNS1A, CLPB, CLPX, CLTA, CLTB, CLTC, CMBL, CNBP, CNDP2, CNIH4, CNN2, CNN3, CNOT1, CNOT10, CNOT12, CNOT2, CNOT3, CNOT4, CNOT9, CNP, CNPY2, COASY, COIL, COLGALT1, COMMD1, COMMD2, COMMD3, COMMD8, COMMD9, COPA, COPB1, COPB2, COPE, COPG1, COPG2, COPS2, COPS3, COPS4, COPS5, COPS6, COPS7A, COPS7B, COPS8, COPZ1, CORO1B, CORO1C, CORO7, COTL1, COX17, COX4I1, COX5A, COX5B, COXFA4, CPNE1, CPNE3, CPOX, CPSF1, CPSF2, CPSF3, CPSF4, CPSF6, CPSF7, CPVL, CREB1, CREG1, CRELD2, CRK, CRKL, CRTAP, CRTC1, CRTC2, CRYZ, CS, CSDE1, CSE1L, CSK, CSNK2A1, CSNK2A2, CSNK2B, CSRP1, CSRP2, CSTB, CSTF2, CSTF2T, CSTF3, CTBP1, CTBP2, CTNNA1, CTNNA2, CTNNB1, CTNNBL1, CTNND1, CTPS1, CTSA, CTSC, CTSD, CTTN, CTTNBP2NL, CUL2, CUL4B, CUTA, CUX1, CWC15, CWC27, CYB5A, CYB5R3, CYC1, CYCS, CYRIB, DAD1, DAP3, DARS1, DARS2, DAXX, DAZAP1, DBI, DBN1, DBNL, DCAF7, DCP1A, DCPH1, DCPS, DCTN1, DCTN2, DCTN3, DCTN6, DCTPP1, DCUN1D5, DCXR, DDAH1, DDB1, DDI2, DDOST, DDRGK1, DDT, DDX1, DDX17, DDX18, DDX19A, DDX20, DDX21, DDX23, DDX27, DDX39A, DDX39B, DDX3X, DDX42, DDX46, DDX47, DDX5, DDX50, DDX6, DECR1, DEGS1, DEK, DENR, DERL1, DFFA, DHCR7, DHFR, DHPS, DHX15, DHX36, DHX38, DHX9, DIABLO, DIAPH1, DIS3, DKC1, DLAT, DLD, DLG1, DLST, DLX5, DMAP1, DNAAF5, DNAJA1, DNAJA2, DNAJA3, DNAJA4, DNAJB1, DNAJB11, DNAJB4, DNAJB6, DNAJC17, DNAJC2, DNAJC5, DNAJC7, DNAJC8, DNAJC9, DNM1L, DNM2, DNPH1, DNTTIP2, DOHH, DPF2, DPH2, DPH5, DPM1, DPP3, DPYSL2, DPYSL3, DPYSL5, DR1, DRAP1, DRG1, DRG2, DSG1, DSG2, DSP, DSTN, DTD1, DTYMK, DUSP9, DUT, DVL2, DYNC1H1, DYNC1I2, DYNC1LI1, DYNC1LI2, DYNLL1, EBNA1BP2, EBP, ECH1, ECHDC1, ECHS1, ECI1, ECI2, EDC3, EDC4, EDF1, EEA1, EEF1A1, EEF1A2, EEF1B2, EEF1D, EEF1E1, EEF1G, EEF2, EFHD2, EFL1, EFTUD2, EGLN1, EHD1, EHD4, EIF1, EIF1AD, EIF1AX, EIF2AK2, EIF2B2, EIF2B3, EIF2S1, EIF2S2, EIF2S3, EIF3A, EIF3B, EIF3CL, EIF3D, EIF3E, EIF3F, EIF3G, EIF3H, EIF3I, EIF3J, EIF3K, EIF3L, EIF3M, EIF4A1, EIF4A2, EIF4A3, EIF4B, EIF4E, EIF4G1, EIF4G2, EIF4G3, EIF4H, EIF5, EIF5A, EIF5B, EIF6, ELAC2, ELAVL1, ELOB, ELOC, EMC1, EMC10, EMC2, EMC8, EMD, EMG1, ENAH, ENO1, ENO2, ENOPH1, ENPP1, ENPP7, ENSA, ENTR1, ENY2, EPB41, EPB41L2, EPB41L3, EPHX1, EPN1, EPRS1, EPS15, EPS15L1, ERAL1, ERC1, ERH, ERLIN2, ERO1A, ERP29, ERP44, ESD, ESF1, ESYT1, ETF1, ETFA, ETFB, EWSR1, EXOC7, EXOSC1, EXOSC2, EXOSC4, EXOSC5, EXOSC6, EXOSC7, EXOSC8, EXOSC9, EZR, FABP5, FADD, FAF1, FAF2, FAH, FAHD1, FAHD2A, FAIM, FAM114A2, FAM162A, FAM217A, FAM50A, FANCI, FARSA, FARSB, FASN, FASTKD4, FBL, FBXO30, FDPS, FEN1, FH, FHL1, FIP1L1, FIS1, FKBP10, FKBP15, FKBP1A, FKBP3, FKBP4, FKBP5, FKBP8, FKBP9, FLAD1, FLG2, FLII, FLNA, FLNB, FLNC, FLOT1, FLYWCH2, FMR1, FNTA, FOXC1, FOXK1, FOXK2, FOXP4, FRG1, FSCN1, FTH1, FTL, FTO, FTSJ3, FUBP1, FUBP3, FUS, FXR1, FXR2, FYN, G3BP1, G3BP2, G6PD, GABARAP, GABARAPL2, GABPA, GALK1, GALM, GALNTL5, GANAB, GAPDH, GAPVD1, GAR1, GART, GATAD2A, GATAD2B, GATD1, GCLC, GCLM, GCN1, GDI1, GDI2, GEMIN6, GET3, GFM1, GFPT1, GFUS, GGCT, GGH, GID8, GIGYF2, GINS4, GIPC1, GIT1, GLA, GLMN, GLO1, GLOD4, GLRX3, GLS, GLUD1, GLUL, GMFB, GMPS, GNAI3, GNAT3, GNB2, GNG12, GNL3, GNPDA1, GNPNAT1, GNS, GOLGA2, GOLGA5, GOLIM4, GOLPH3, GOPC, GORASP2, GOSR1, GOSR2, GOT1, GOT2, GPD2, GPHN, GPI, GPKOW, GPN1, GPRASP3, GPS1, GPS2, GPSM1, GPX4, GRB2, GRHPR, GRIPAP1, GRPEL1, GRSF1, GRWD1, GSK3A, GSPT1, GSPT2, GSR, GSS, GSTK1, GSTM3, GSTO1, GSTP1, GTF2A1, GTF2E1, GTF2F2, GTF2I, GTF3C4, GUK1, H1-10, H1-4, H2AC11, H2AC21, H2AZ1, H2BC11, H2BC12, H3-3A, H3C1, H3C15, H4C1, HACD3, HADH, HADHA, HADHB, HAGH, HARS1, HAT1, HAUS1, HBA1, HBE1, HBS1L, HCCS, HCFC1, HDAC2, HDDC2, HDDC3, HDGF, HDGFL2, HDLBP, HEATR1, HEBP2, HEXB, HEXIM1, HGS, HIBADH, HIBCH, HINT1, HINT2, HK1, HK2, HLA-A, HM13, HMBS, HMG20A, HMGB1, HMGB2, HMGB3, HMGCS1, HMOX2, HNRNPA0, HNRNPA1, HNRNPA2B1, HNRNPA3, HNRNPAB, HNRNPC, HNRNPD, HNRNPDL, HNRNPF, HNRNPH1, HNRNPH2, HNRNPH3, HNRNPK, HNRNPL, HNRNPM, HNRNPR, HNRNPU, HNRNPUL1, HNRNPUL2, HOMER1, HOOK3, HOXA10, HP1BP3, HPCAL1, HPRT1, HS1BP3, HSD17B10, HSD17B12, HSD17B4, HSDL2, HSF1, HSP90AA1, HSP90AB1, HSP90B1, HSPA13, HSPA14, HSPA1A, HSPA1L, HSPA2, HSPA4, HSPA4L, HSPA5, HSPA8, HSPA9, HSPB1, HSPD1, HSPE1, HSPH1, HTATSF1, HUWE1, HYOU1, HYPK, IARS1, IARS2, IDE, IDH1, IDH2, IDH3A, IDH3B, IDI1, IFT25, IFT27, IGBP1, IGF2BP1, IGF2BP2, IGF2BP3, IGF2R, IK, IKBIP, IKBKG, ILF2, ILF3, ILKAP, IMMT, IMPDH1, IMPDH2, INA, INF2, INTS3, INTS6L, IPO4, IPO5, IPO7, IPO9, IQGAP1, IRAK1, IRF2BP1, IRF2BP2, IRF2BPL, IRGQ, IRS4, ISOC1, ISOC2, IST1, ISY1, ISYNA1, ITGB1, ITPA, IWS1, JMJD6, JPT1, JPT2, JUP, KARS1, KCMF1, KCTD12, KDM3B, KHDRBS1, KHSRP, KIF11, KIF2A, KIF5B, KLC1, KLC2, KLC4, KPNA2, KPNA3, KPNA4, KPNA6, KPNB1, KPRP, KRT1, KRT10, KRT14, KRT16, KRT2, KRT5, KRT9, KTI12, KTN1, LACTB2, LAGE3, LAMB1, LAMP1, LAMP2, LAMTOR1, LAMTOR3, LANCL1, LANCL2, LAP3, LARP1, LARP4, LARP4B, LARP7, LARS1, LAS1L, LASP1, LBR, LDAH, LDHA, LDHB, LEO1, LETM1, LGALS1, LGALS3, LGALS3BP, LIG1, LIG3, LIMA1, LIMS1, LIN28B, LIN7C, LMAN1, LMAN2, LMNA, LMNB1, LMNB2, LOC102724594, LONP1, LPP, LRPAP1, LRPPRC, LRRC47, LRRC59, LRRFIP1, LRRFIP2, LSM12, LSM14A, LSM14B, LSM2, LSM4, LSM8, LTA4H, LTF, LTV1, LUC7L, LUC7L2, LUC7L3, LYAR, LYPLA1, LYPLA2, LYRM7, LZTFL1, M6PR, MACROD1, MACROH2A1, MAD1L1, MAGED2, MAGOH, MAK16, MAN2B1, MAN2C1, MAP1B, MAP2K1, MAP2K2, MAP4, MAP7D1, MAP7D3, MAPK1, MAPK14, MAPRE1, MAPRE2, MAPRE3, MARCKS, MARCKSL1, MAT2A, MAT2B, MATR3, MAVS, MAX, MBD3, MBNL1, MCCC1, MCCC2, MCM2, MCM3, MCM4, MCM5, MCM6, MCM7, MCMBP, MCTS1, MDH1, MDH2, MDP1, ME1, ME2, MEA1, MEAF6, MED15, MED24, MED4, MEIS1, METAP2, METTL1, METTL13, MGST2, MGST3, MIA3, MICALL1, MIF, MINDY3, MINPP1, MKRN2, MMAB, MMS19, MNAT1, MOB1B, MPC2, MPDU1, MPG, MPHOSPH10, MPI, MPP1, MPP7, MPST, MRE11, MRGBP, MRI1, MRPL1, MRPL11, MRPL12, MRPL13, MRPL15, MRPL19, MRPL2, MRPL20, MRPL21, MRPL35, MRPL37, MRPL39, MRPL4, MRPL43, MRPL44, MRPL46, MRPL47, MRPL58, MRPS16, MRPS22, MRPS23, MRPS27, MRPS28, MRPS34, MRPS35, MRPS9, MRTO4, MSH2, MSI1, MSI2, MSN, MTA2, MTAP, MTCH2, MTDH, MTHFD1, MTHFD1L, MTHFD2, MTPN, MTREX, MTX2, MYBBP1A, MYCBP, MYDGF, MYEF2, MYG1, MYH10, MYH9, MYL12B, MYL6, NAA10, NAA15, NAA25, NAA50, NABP2, NACA, NAE1, NAF1, NAMPT, NANS, NAP1L1, NAP1L4, NAPA, NAPG, NARS1, NASP, NAT2, NAXE, NCAPD2, NCAPG, NCAPH, NCBP1, NCBP2, NCBP3, NCK2, NCLN, NCOA5, NCSTN, NDC80, NDEL1, NDRG1, NDRG3, NDUFA10, NDUFA5, NDUFA8, NDUFA9, NDUFAF4, NDUFB10, NDUFB4, NDUFB9, NDUFC2, NDUFS1, NDUFS3, NDUFS8, NDUFV1, NDUFV2, NECAP2, NEDD8, NEFL, NEFM, NELFE, NFATC2IP, NFKB1, NFU1, NFYB, NFYC, NGDN, NHERF1, NHERF2, NHLRC2, NIBAN2, NIP7, NKAP, NKRF, NME1, NME2, NME3, NMT1, NOB1, NOL11, NOLC1, NOMO3, NONO, NOP16, NOP2, NOP56, NOP58, NOSIP, NPEPPS, NPLOC4, NPM1, NPM3, NRAS, NRBP1, NRF1, NSA2, NSDHL, NSF, NSFL1C, NSMCE4A, NSUN2, NT5C, NT5DC1, NTMT1, NTPCR, NUBP1, NUBP2, NUCB1, NUCB2, NUCKS1, NUCLEOLIN, NUDC, NUDCD2, NUDCD3, NUDT1, NUDT16, NUDT21, NUDT5, NUDT9, NUFIP2, NUMA1, NUMB, NUP107, NUP133, NUP153, NUP155, NUP210, NUP214, NUP35, NUP37, NUP43, NUP50, NUP54, NUP58, NUP62, NUP85, NUP88, NUP93, NUP98, NUTF2, NVL, NXN, OAT, OCIAD1, OGFOD1, OLA1, OPA1, OPTN, ORC2, OSBPL1A, OSGEP, OSTC, OTUB1, OTUD6B, OTULIN, OXCT1, OXSR1, P3H1, P4HA1, P4HB, PA2G4, PABPC1, PABPC4, PABPN1, PACSIN2, PACSIN3, PAF1, PAFAH1B1, PAFAH1B2, PAFAH1B3, PAICS, PAIP1, PAK2, PAK4, PALLD, PALM2AKAP2, PAPOLA, PAPSS1, PARD3, PARD6B, PARK7, PARP1, PARVA, PBDC1, PBK, PC, PCBD1, PCBP1, PCBP2, PCBP3, PCCA, PCNA, PCNP, PCYOX1, PCYT1A, PDAP1, PDCD10, PDCD2, PDCD2L, PDCD4, PDCD5, PDCD6, PDCD6IP, PDCL3, PDE12, PDE4DIP, PDHA1, PDHB, PDHX, PDIA3, PDIA4, PDIA6, PDLIM1, PDLIM3, PDLIM5, PDLIM7, PDS5A, PDXDC1, PDXK, PDZD11, PEA15, PEBP1, PEF1, PEG10, PELO, PEPD, PES1, PEX14, PFAS, PFDN1, PFDN2, PFDN5, PFKL, PFKM, PFKP, PFN1, PFN2, PGAM1, PGAM5, PGD, PGK1, PGK2, PGLS, PGM1, PGM2, PGM3, PGP, PGRMC1, PGRMC2, PHACTR4, PHAX, PHB1, PHB2, PHC2, PHF5A, PHF6, PHGDH, PHPT1, PI4K2A, PIAS3, PICALM, PIH1D1, PIK3R1, PIN1, PIN4, PIP4K2A, PIP4K2C, PIP4P1, PIR, PITHD1, PITPNB, PKM, PLAA, PLD3, PLIN3, PLOD1, PLP2, PLPBP, PLRG1, PLS1, PLS3, PM20D2, PML, PMPCA, PMPCB, PMVK, PNISR, PNKD, PNN, PNO1, PNP, PNPO, PNPT1, POFUT1, POGLUT3, POLD2, POLDIP2, POLDIP3, POLE3, POLR1C, POLR2D, POLR2E, POLR2G, POLR2H, POLR2I, POLR2L, POLR3F, POTEE, POU2F1, POU3F3, PPA1, PPA2, PPAT, PPHLN1, PPIA, PPIB, PPID, PPIE, PPIF, PPIG, PPIH, PPIL1, PPIL3, PPIL4, PPM1B, PPM1F, PPM1G, PPME1, PPP1CA, PPP1CC, PPP1R10, PPP1R12A, PPP1R14B, PPP1R2, PPP1R7, PPP1R8, PPP2CA, PPP2R1A, PPP2R1B, PPP2R2A, PPP4C, PPP4R2, PPP5C, PPP6C, PPT1, PQBP1, PRAF2, PRCC, PRCP, PRDX1, PRDX2, PRDX3, PRDX4, PRDX5, PRDX6, PREP, PRKAG1, PRKAR1A, PRKAR2A, PRKCSH, PRKDC, PRKRA, PRMT1, PRMT5, PRP4K, PRPF19, PRPF3, PRPF31, PRPF38B, PRPF4, PRPF40A, PRPF6, PRPF8, PRPS1, PRPS2, PRPSAP1, PRPSAP2, PRR3, PRRC1, PRRC2A, PRRC2C, PRSS2, PRSS3, PSAP, PSAT1, PSIP1, PSMA1, PSMA2, PSMA3, PSMA4, PSMA5, PSMA6, PSMA7, PSMB1, PSMB2, PSMB3, PSMB4, PSMB5, PSMB6, PSMB7, PSMC1, PSMC2, PSMC3, PSMC4, PSMC5, PSMD1, PSMD10, PSMD11, PSMD12, PSMD13, PSMD14, PSMD2, PSMD3, PSMD4, PSMD6, PSMD7, PSMD8, PSMD9, PSME1, PSME2, PSME3, PSMF1, PSMG1, PSPC1, PSPH, PTBP1, PTBP2, PTBP3, PTGES2, PTGES3, PTPA, PTPN11, PTRH2, PUF60, PUM1, PUM2, PURA, PUS1, PUS7, PYCR2, PYGL, QKI, QRICH1, RAB10, RAB11B, RAB11FIP1, RAB13, RAB14, RAB18, RAB1A, RAB1B, RAB21, RAB22A, RAB2A, RAB35, RAB3GAP1, RAB3GAP2, RAB4A, RAB5B, RAB5C, RAB7A, RAB8A, RAB9A, RABEP1, RABEP2, RABGGTB, RABL6, RAC1, RACK1, RAD21, RAD23A, RAD23B, RAD50, RAE1, RAI14, RALA, RALY, RAN, RANBP1, RANBP2, RANBP3, RANGAP1, RAP1B, RAP1GDS1, RAP2B, RARS1, RBBP4, RBBP5, RBBP7, RBFOX2, RBL1, RBM10, RBM12, RBM12B, RBM14, RBM15, RBM17, RBM22, RBM25, RBM26, RBM27, RBM28, RBM3, RBM33, RBM34, RBM39, RBM4, RBM42, RBM7, RBM8A, RBMS1, RBMX, RCC1, RCC2, RCN1, RCN2, RCOR1, RDX, RECQL, RECQL5, REEP5, REEP6, RELA, RELCH, REPS1, RETREG3, REXO2, RFC2, RFC4, RFC5, RFK, RGS10, RHEB, RHOA, RIC8A, RILPL1, RLIG1, RNF126, RNF14, RNF2, RNF20, RNF214, RNF25, RNF40, RNH1, RNPEP, RNPS1, RO60, RPA1, RPA2, RPA3, RPAP3, RPE, RPF2, RPIA, RPL10, RPL10A, RPL11, RPL12, RPL13, RPL13A, RPL14, RPL15, RPL17, RPL18, RPL18A, RPL19, RPL21, RPL22, RPL23, RPL23A, RPL24, RPL26, RPL27, RPL27A, RPL28, RPL29, RPL3, RPL30, RPL31, RPL32, RPL34, RPL35, RPL35A, RPL36, RPL36AL, RPL37, RPL37A, RPL38, RPL39, RPL4, RPL5, RPL6, RPL7, RPL7A, RPL8, RPL9, RPLP0, RPLP1, RPLP2, RPN1, RPN2, RPP25L, RPP30, RPRD1A, RPRD1B, RPRD2, RPS10, RPS11, RPS12, RPS13, RPS14, RPS15, RPS15A, RPS16, RPS17, RPS18, RPS19, RPS2, RPS20, RPS21, RPS23, RPS24, RPS25, RPS26, RPS27, RPS27A, RPS28, RPS3, RPS3A, RPS4X, RPS5, RPS6, RPS6KA3, RPS7, RPS8, RPS9, RPSA, RRBP1, RRM2, RRP1, RRP1B, RRS1, RSL1D1, RSU1, RTCA, RTCB, RTF1, RTN1, RTN3, RTN4, RTRAF, RUVBL1, RUVBL2, RWDD1, S100A10, S100A11, SAE1, SAFB, SAFB2, SAMD4B, SAMHD1, SAMM50, SAP30BP, SAR1A, SAR1B, SARNP, SART1, SASS6, SATB2, SBDS, SCAF4, SCAF8, SCAMP1, SCAMP2, SCAMP3, SCARB2, SCD, SCFD1, SCP2, SCRIB, SCRN1, SDCBP, SDF4, SDHA, SDHB, SDR39U1, SEC13, SEC23A, SEC23IP, SEC24A, SEC24B, SEC24C, SEC31A, SEC61B, SEC62, SEH1L, SEPHS1, SERBP1, SERPINB1, SERPINB6, SERPINH1, SET, SETD7, SF1, SF3A1, SF3A2, SF3A3, SF3B1, SF3B2, SF3B3, SF3B4, SF3B6, SFPQ, SFXN1, SGTA, SGTB, SH3GL1, SH3GLB1, SH3GLB2, SHMT2, SHOC2, SHTN1, SIGMAR1, SIN3A, SIRT1, SIX4, SKIC8, SKP1, SLAIN2, SLC16A1, SLC1A5, SLC25A1, SLC25A10, SLC25A11, SLC25A13, SLC25A24, SLC25A3, SLC25A4, SLC25A5, SLC25A6, SLC29A1, SLC2A1, SLC31A1, SLC3A2, SLC4A1AP, SLK, SLTM, SLX9, SMAD4, SMAD9, SMAP1, SMAP2, SMARCA4, SMARCB1, SMARCC1, SMARCC2, SMARCE1, SMC1A, SMC2, SMC3, SMC4, SMCHD1, SMN1, SMNDC1, SMS, SMU1, SNAP23, SNAP29, SNAPIN, SNCA, SND1, SNRNP200, SNRNP70, SNRPA, SNRPA1, SNRPB, SNRPB2, SNRPC, SNRPD1, SNRPD2, SNRPD3, SNRPE, SNRPF, SNRPG, SNU13, SNW1, SNX1, SNX12, SNX2, SNX27, SNX3, SNX30, SNX4, SNX5, SNX6, SOD1, SOD2, SON, SORD, SPAG5, SPAG9, SPART, SPAST, SPC24, SPC25, SPCS2, SPCS3, SPECC1L, SPINDOC, SPPL2A, SPR, SPTAN1, SPTBN1, SQSTM1, SRA1, SREK1, SRGAP1, SRI, SRM, SRP14, SRP54, SRP68, SRP72, SRP9, SRPK1, SRRM1, SRRM2, SRRT, SRSF1, SRSF10, SRSF11, SRSF2, SRSF3, SRSF4, SRSF5, SRSF6, SRSF7, SRSF9, SSB, SSR1, SSR4, SSRP1, SSU72, ST13, STAG2, STAM, STAM2, STAU1, STIM1, STIP1, STK24, STK26, STK39, STK4, STMN1, STOML2, STRAP, STT3A, STUB1, STX12, STX4, STX5, STX7, STXBP2, STXBP3, STXBP4, SUB1, SUCLA2, SUCLG1, SUCLG2, SUGP1, SUGT1, SUMO1, SUMO2, SUPT16H, SUPT5H, SUPV3L1, SURF4, SURF6, SWAP70, SYAP1, SYMPK, SYNCRIP, SYPL1, TAB1, TACC3, TACO1, TAF15, TAF4, TAF8, TAGLN2, TALDO1, TARDBP, TARS1, TBC1D13, TBC1D4, TBCA, TBCB, TBCD, TBCE, TBL1XR1, TBL3, TBP, TCEA1, TCERG1, TCOF1, TCP1, TDRKH, TERF2IP, TES, TEX10, TFAM, TFCP2, TFG, TFRC, THOC3, THOC7, THOP1, THRAP3, THTPA, THUMPD1, THUMPD3, TIA1, TIAL1, TIGAR, TIMCC, TIMM23, TIMM44, TIMM50, TIPIN, TIPRL, TJP1, TJP2, TK1, TKFC, TKT, TLE3, TLN1, TM9SF3, TMA16, TMED10, TMED2, TMED5, TMED7, TMED9, TMEM109, TMEM167A, TMEM219, TMEM263, TMEM33, TMEM43, TMEM97, TMOD3, TMPO, TMX1, TNFAIP8, TNPO1, TNPO2, TNPO3, TOLLIP, TOM1, TOM1L1, TOM1L2, TOMM20, TOMM34, TOMM40, TOMM70, TOP1, TOP2A, TOR1A, TOR1AIP1, TOR1AIP2, TOX4, TP53, TP53BP1, TP53BP2, TP53RK, TPD52, TPD52L1, TPD52L2, TPI1, TPM1, TPM3, TPM4, TPP1, TPR, TPRKB, TPT1, TRA2A, TRA2B, TRAFD1, TRAP1, TRAPPC3, TRIM25, TRIM28, TRIM33, TRIM4, TRIP10, TRIP13, TRIP6, TRIR, TRMT1, TRMT10C, TRMT112, TRMT1L, TRMT6, TRNT1, TSC22D2, TSC22D4, TSFM, TSG101, TSLIG2, TSLIG3A, TSLIG3B, TSN, TSNAX, TSPAN3, TSPAN6, TSR1, TSR2, TSSC4, TTC1, TTC33, TTC39C, TTC4, TTC9C, TTLL12, TTN, TTYH3, TUBA1A, TUBA1B, TUBA1C, TUBA4A, TUBB, TUBB2A, TUBB2B, TUBB4A, TUBB4B, TUBB6, TUBG1, TUBGCP2, TWF1, TWF2, TXLNA, TXLNG, TXN, TXNDC12, TXNDC17, TXNDC5, TXNDC9, TXNL1, TXNRD1, TYMS, U2AF2, U2SURP, UAP1, UAP1L1, UBA1, UBA2, UBA3, UBA5, UBA6, UBAC1, UBAP2, UBAP2L, UBE2C, UBE2D2, UBE2I, UBE2K, UBE2L3, UBE2M, UBE2N, UBE2O, UBE2R2, UBE2S, UBE2T, UBE2V1, UBE2Z, UBFD1, UBLCP1, UBP1, UBQLN1, UBQLN2, UBQLN4, UBR7, UBTF, UBXN1, UBXN4, UBXN7, UCHL5, UCK2, UFC1, UFD1, UFL1, UGDH, UGP2, UHRF1, UMPS, UNC45A, UPF1, UPF3B, UQCC1, UQCRC1, UQCRC2, UQCRFS1, UQCRH, UQCRQ, URI1, UROD, USF1, USO1, USP10, USP14, USP15, USP39, USP5, USP7, USP9X, UTP14A, UXT, VAC14, VAMP2, VAMP7, VAPA, VAPB, VARS1, VASP, VAT1, VCL, VCP, VDAC1, VDAC2, VDAC3, VIM, VPS25, VPS26A, VPS28, VPS29, VPS35, VPS4A, VPS4B, VRK1, VTA1, VWA3B, WAC, WARS1, WASF1, WASF2, WASHC2A, WASL, WBP11, WBP2, WDR1, WDR12, WDR18, WDR26, WDR33, WDR43, WDR45B, WDR5, WDR77, WIPF2, WNK1, WTAP, XIAP, XPNPEP1, XPO1, XPO5, XPOT, XRCC1, XRCC4, XRCC5, XRCC6, XRN2, YAP1, YARS1, YARS2, YBX1, YBX3, YJU2, YLPM1, YME1L1, YRDC, YTHDC1, YTHDF2, YTHDF3, YWHAB, YWHAE, YWHAG, YWHAH, YWHAQ, YWHAZ, YY1, ZC3H11A, ZC3H14, ZC3H15, ZC3H18, ZC3H4, ZC3HAV1L, ZFAND1, ZFYVE16, ZMPSTE24, ZNF207, ZNF292, ZNF326, ZNF346, ZNF428, ZNF502, ZNF622, ZNF703, ZNRD2, ZPR1, ZRANB2, ZW10, ZWILCH, ZYX
